Paper: PMC4317830
Source: Rummagene, which extracts columns of genes from supplementary tables. Genes are given as human symbols even where the study used another organism, and not in the table's order.

Column: cas0105-0499.nxml--Synthetic_lethal_genes_or_pathways
Caption: Recent high-throughput screening has provided an expanded list of targets for KRAS mutant tumors (Table**2**)  Candidate genes showing synthetic lethal interaction with Kirsten rat-sarcoma (KRAS)TBK1Coatomer complex I (COPI)GATA2CDC6STK33TAK1Polo-like kinase (PLK) 1 and 2CDK4Reactive oxygen species
Genes (5): CDC6, CDK4, GATA2, STK33, TBK1
